Paper: PMC9259150
Source: Rummagene, which extracts columns of genes from supplementary tables. Genes are given as human symbols even where the study used another organism, and not in the table's order.

Column: medi-101-e29368.nxml--Parameters
Caption: in the AF were compared according to the presence or absence of ROP (Table **2**)  Comparison of inflammatory mediators in amniotic fluid retrieved during cesarean delivery according to the presence or absence of retinopathy of prematurityMMP-2MMP-8MMP-9IL-1βIL-2IL-6IL-8IL-10TNF-α
Genes (6): IL10, IL2, IL6, MMP2, MMP8, MMP9
